Gene lists read by software from the paper's tables and supplementary files (Rummagene). Names were converted to human gene symbols, whatever the organism studied; row order is not kept.

Genes (10): RUNX1, IGH, IKZF1, KMT2A, JAK2, EWSR1, EBF1, PAX5, TCF3, MEF2D
Column: BJH-194-888-s004.xlsx-Table_SI-Unnamed_3
Caption: factor 3 (TCF3), and focal deletions in Ikaros Family Zinc Finger 1 (IKZF1) (Table **SI**)  Table SI. Genomic breakpoints identified by targeted locus amplification (TLA)  Click here for additional data file

Genes (6): IGK, TRG, TRB, IGL, IGH, TRD
Column: BJH-194-888-s001.xlsx-Table_SIV-Unnamed_9
Caption: sensitivity of at least 10−4 was reached in 44/47 breakpoints (94%; Fig 2A; Table **SIV**)  Table SIV. Polymerase chain reaction (PCR)‐based minimal residual disease (MRD) analysis and risk group stratification based on fusion genes and deletions (FG/DEL) and immunoglobulin and/or T‐cell receptor (IG/TR) targets  Click here for additional data file

Genes (7): IGL, TRG, TRD, TRB, KMT2A, IGK, IGH
Column: BJH-194-888-s001.xlsx-Table_SIV-Unnamed_14

Genes (10): TCF3, PAX5, KMT2A, STIL, EBF1, IKZF1, IGH, RUNX1, EWSR1, MEF2D
Column: BJH-194-888-s003.xlsx-Table_SIII-Unnamed_7
Caption: ALL subtypes, which most likely represent leukaemia‐initiating lesions (Fig 1B and Tables SII and **SIII**)  Table SIII. Genomic breakpoint positions and breakpoint‐spanning sequences  Click here for additional data file

Paper: PMC9291030
